Paper: PMC12345308 (part 2 of 2)
Source: Rummagene, which extracts columns of genes from supplementary tables. Genes are given as human symbols even where the study used another organism, and not in the table's order.

Column: mmc4.xlsx-SAINT_EfnB1_EphB3-Unnamed_2
Genes (2258): AAAS, AAK1, AAR2, AASS, ABCB10, ABCC1, ABCF1, ABCF2, ABCF3, ABI1, ABI2, ABR, ACACA, ACACB, ACADSB, ACAT1, ACIN1, ACLY, ACOT1, ACOT8, ACOT9, ACTA1, ACTB, ACTL6A, ACTN4, ACTR2, ACTR3, ADAM17, ADAM9, ADAR, ADCY9, ADD1, ADD2, ADD3, ADGRL1, ADGRL2, ADIPOR1, ADNP, ADO, AFDN, AFF4, AFG2B, AFG3L2, AFTPH, AGAP1, AGFG1, AGPAT1, AHCY, AHCYL1, AHCYL2, AHNAK, AHSA1, AIF1L, AIFM1, AIMP1, AIMP2, AIP, AK2, AKAP12, AKAP17A, AKAP8, AKAP8L, AKT1, AKT2, ALB, ALDH18A1, ALDOA, ALG1, ALG5, ALYREF, AMOT, AMOTL1, AMPD2, ANAPC1, ANAPC7, ANK3, ANKFY1, ANKRD13C, ANKRD27, ANKRD28, ANKS1A, ANKS6, ANLN, ANXA2, AP1B1, AP1M1, AP2B1, AP2M1, AP3B1, AP3D1, AP3M1, AP3S1, AP4B1, AP4S1, APBB1, APBB2, APEX1, API5, APIP, APOOL, APPL1, AQR, ARAF, ARCN1, ARF3, ARF4, ARF6, ARFGAP2, ARGLU1, ARHGAP12, ARHGAP17, ARHGAP21, ARHGAP22, ARHGAP35, ARHGAP39, ARHGDIA, ARID1A, ARL1, ARL15, ARL2, ARL3, ARL6IP4, ARL6IP5, ARMC6, ARPC4-TTLL3, ASCC3, ASH2L, ASNS, ASNSD1, ASPSCR1, ATAD3A, ATAD3B, ATAD5, ATAT1, ATG9A, ATP1A1, ATP1B3, ATP2A2, ATP2B1, ATP2B4, ATP5F1A, ATP5F1B, ATP5F1C, ATP5ME, ATP5MF-PTCD1, ATP5MK, ATP5PF, ATP5PO, ATP6V1B2, ATP6V1D, ATP6V1E1, ATP6V1G1, ATP6V1H, ATP7A, ATXN10, ATXN2, ATXN2L, AUP1, AURKAIP1, AURKB, B2M, BABAM1, BABAM2, BACC1, BAG2, BAG3, BAG4, BAIAP2, BAIAP2L1, BASP1, BAX, BAZ1A, BAZ1B, BBS2, BCAS3, BCCIP, BCLAF1, BCR, BEGAIN, BET1L, BICD1, BICD2, BIN3, BLTP3A, BLTP3B, BMS1, BOLA2, BPTF, BRD2, BRD3, BRD4, BRIX1, BRSK2, BSG, BTF3, BTF3L4, BUB1B, BUB3, BUD13, BUD31, BYSL, C1QBP, C1orf35, C2CD5, CAAP1, CAB39, CABLES1, CACTIN, CACYBP, CAD, CADM4, CALD1, CALM1, CAMK2D, CAND1, CANX, CAP1, CAPRIN1, CAPZA1, CAPZA2, CAPZB, CARMIL1, CARMIL2, CASC3, CASK, CASP14, CASP3, CAST, CAVIN1, CAVIN2, CBLB, CBLL1, CBR1, CBX2, CBX3, CBX5, CBX6, CBX8, CBY1, CC2D1A, CCAR1, CCAR2, CCDC12, CCDC120, CCDC124, CCDC137, CCDC144A, CCDC47, CCDC50, CCDC59, CCDC6, CCDC8, CCDC85C, CCDC86, CCDC88A, CCDC88C, CCDC97, CCNB1, CCNL1, CCNL2, CCNT1, CCNY, CCT2, CCT3, CCT4, CCT5, CCT6A, CCT7, CCT8, CD2AP, CD2BP2, CDC123, CDC20, CDC37, CDC42BPA, CDC42BPB, CDC42EP1, CDC42EP3, CDC42EP4, CDC45, CDC5L, CDCA3, CDCA5, CDH2, CDK1, CDK11B, CDK12, CDK13, CDK14, CDK16, CDK2, CDK2AP1, CDK5, CDKN2A, CDKN2AIP, CDON, CDV3, CDYL2, CEBPZ, CELSR2, CEMIP2, CENPV, CEP41, CEP55, CEP85, CEP89, CETN2, CFAP20, CFAP36, CFL1, CFL2, CHAF1B, CHAMP1, CHCHD3, CHCHD4, CHERP, CHMP1A, CHMP2B, CHMP4B, CHMP7, CHORDC1, CHTF8, CHTOP, CIAO1, CIAO2B, CIRBP, CISD1, CKAP2, CKAP4, CKB, CKS2, CLASP2, CLASRP, CLINT1, CLK3, CLNS1A, CLPTM1L, CLPX, CLTC, CNBP, CNDP2, CNKSR3, CNN2, CNN3, CNNM3, CNOT1, CNOT10, CNOT12, CNOT2, CNOT3, CNOT9, CNP, COIL, COPB1, COPE, COPG1, COPG2, COPS3, COPS4, COPZ1, COQ5, COQ8A, CORO1B, CORO1C, CORO7-PAM16, COX5B, COX6B1, COXFA4, CPNE8, CPPED1, CPS1, CPSF1, CPSF2, CPSF3, CPSF4, CPSF6, CPSF7, CPVL, CRCP, CRKL, CRMP1, CRNKL1, CSDE1, CSK, CSNK1E, CSNK1G3, CSNK2A1, CSNK2B, CSRP1, CSRP2, CSTF1, CSTF2, CSTF3, CTBP1, CTBP2, CTDSP2, CTNNA1, CTNNA2, CTNND1, CTPS1, CTR9, CTTN, CTU2, CUEDC1, CUL2, CUL4A, CUL4B, CWC15, CWC22, CWC25, CWC27, CXADR, CYCS, CYFIP1, CYFIP2, CYLD, CYTH1, DAAM1, DARS1, DAZAP1, DBNL, DBR1, DCAF7, DCLK1, DCP1A, DCTN1, DCTN2, DDB1, DDOST, DDX1, DDX17, DDX18, DDX19A, DDX20, DDX21, DDX23, DDX24, DDX27, DDX28, DDX31, DDX39A, DDX39B, DDX3X, DDX41, DDX42, DDX46, DDX47, DDX5, DDX50, DDX52, DDX54, DDX56, DDX6, DENND6A, DENR, DEPDC1B, DEPDC7, DGCR8, DHCR7, DHRS7B, DHX15, DHX16, DHX30, DHX36, DHX37, DHX40, DHX8, DHX9, DIABLO, DIAPH1, DIDO1, DIMT1, DIP2B, DIS3, DKC1, DLAT, DLD, DLG1, DMAP1, DMTN, DNAAF5, DNAJA1, DNAJA2, DNAJA3, DNAJB1, DNAJB11, DNAJB6, DNAJC10, DNAJC11, DNAJC13, DNAJC2, DNAJC8, DNAJC9, DNM2, DNMT1, DNPEP, DOCK6, DOCK7, DPF2, DPM1, DPY30, DPYSL2, DPYSL3, DPYSL5, DRG1, DRG2, DROSHA, DSC2, DSG2, DSP, DTNA, DTYMK, DUT, DVL2, DVL3, DYNC1H1, DYNC1I2, DYNC1LI1, DYNC1LI2, DYNC2I1, DYNC2I2, DYNLL1, DYNLL2, DYNLRB1, DZIP1, EBNA1BP2, ECH1, ECHDC1, ECPAS, ECSIT, EDC3, EDC4, EDF1, EEF1A1, EEF1B2, EEF1D, EEF1E1, EEF1G, EEF2, EEFSEC, EFHD2, EFNB1, EFNB2, EFNB3, EFTUD2, EGFR, EGLN1, EHBP1, EHD1, EHD4, EIF1AX, EIF2A, EIF2B3, EIF2B4, EIF2S1, EIF2S2, EIF2S3, EIF3A, EIF3B, EIF3C, EIF3D, EIF3E, EIF3F, EIF3G, EIF3H, EIF3I, EIF3J, EIF3K, EIF3L, EIF3M, EIF4A1, EIF4A3, EIF4B, EIF4E, EIF4E2, EIF4G1, EIF4G2, EIF4G3, EIF4H, EIF5, EIF5A, EIF5B, EIF6, ELAVL1, ELMO2, ELOA, ELOB, ELOC, ELP1, EMC1, EMD, EML4, ENAH, ENO1, ENSA, ENY2, EPB41, EPB41L1, EPB41L2, EPB41L3, EPB41L4B, EPB41L5, EPHA2, EPHB3, EPPK1, EPRS1, EPS15L1, ERAL1, ERBB2, ERBIN, ERH, ERLIN1, ERLIN2, ERVK3-1, ESF1, ESS2, ESYT1, ESYT2, ETF1, ETFA, ETFB, EWSR1, EXOC4, EXOC7, EXOSC1, EXOSC2, EXOSC3, EXOSC5, EXOSC6, EXOSC7, EXOSC8, EZR, FABP5, FAF2, FAM107B, FAM111B, FAM117B, FAM120A, FAM133B, FAM171A1, FAM171A2, FAM171B, FAM50A, FANCI, FAR1, FARP1, FARP2, FARSA, FARSB, FASN, FASTKD2, FAU, FBL, FBRS, FBRSL1, FCHO2, FCHSD2, FEN1, FERMT2, FHL1, FIP1L1, FKBP3, FKBP4, FKBP7, FLG, FLG2, FLII, FLNA, FLNB, FLOT1, FLOT2, FLVCR1, FLYWCH2, FMNL2, FMR1, FNBP1L, FOXK2, FRG1, FRS2, FTSJ1, FTSJ3, FUBP1, FUBP3, FUS, FXR1, FXR2, FYTTD1, G3BP1, G3BP2, GAB1, GADD45GIP1, GALK1, GANAB, GAPDH, GAPVD1, GAR1, GART, GATAD2A, GATAD2B, GCAT, GCLM, GCN1, GEMIN2, GEMIN4, GEMIN8, GEN1, GIPC1, GIT1, GLMN, GLO1, GLT8D1, GLYR1, GMNN, GNAS, GNB5, GNL1, GNL2, GNL3, GNL3L, GOLGA3, GON7, GOPC, GORAB, GPALPP1, GPATCH1, GPATCH4, GPATCH8, GPHN, GPKOW, GPRC5B, GPRC6A, GPRIN1, GPRIN3, GRK2, GRWD1, GSE1, GSK3B, GSPT1, GSR, GSTP1, GTF2F1, GTF2F2, GTF3C5, GTPBP1, GTPBP4, GTSE1, GUCY1B1, GUF1, GYS1, H1-10, H1-2, H1-3, H2AC1, H2AC20, H2AZ1, H2BC11, H2BC5, H3-3B, HACD3, HACL2, HADHA, HADHB, HAGH, HAUS6, HCFC1, HDAC1, HDAC10, HDAC2, HDAC3, HDAC6, HDDC2, HDGF, HDGFL2, HDHD5, HDLBP, HEATR3, HELLS, HEXIM1, HGS, HINT1, HIP1R, HIRIP3, HK2, HLA-A, HLA-C, HMG20A, HMGA1, HMGA2, HMGB1, HMGB2, HMGB3, HMGN1, HMGN2, HNRNPA0, HNRNPA1, HNRNPA2B1, HNRNPA3, HNRNPAB, HNRNPC, HNRNPD, HNRNPDL, HNRNPF, HNRNPH1, HNRNPH2, HNRNPH3, HNRNPK, HNRNPL, HNRNPM, HNRNPR, HNRNPU, HNRNPUL1, HOOK1, HP1BP3, HPRT1, HRNR, HSD17B10, HSD17B12, HSD17B4, HSDL2, HSP90AA1, HSP90AB1, HSP90B1, HSPA12A, HSPA14, HSPA1B, HSPA2, HSPA4, HSPA4L, HSPA5, HSPA8, HSPA9, HSPB1, HSPD1, HSPE1, HSPH1, HTRA2, HUWE1, HYCC1, HYOU1, IARS1, IDH3B, IDI1, IFIT5, IFRD1, IFT81, IGBP1, IGF2BP1, IGF2BP2, IGF2BP3, IGF2R, IK, IKBKG, ILF2, ILF3, ILK, ILKAP, IMMT, IMPDH2, INA, INTS4, IPO11, IPO4, IPO5, IPO8, IQGAP1, IRAK1, IREB2, IRS1, IRS2, IRS4, ISOC1, ISOC2, ISY1, ISYNA1, ITCH, ITGA1, ITGA2, ITGA5, ITGA6, ITGAV, ITGB1, ITSN1, IVD, JAG1, JAG2, JAM3, JPT1, JPT2, JUP, KANK1, KARS1, KAT7, KAZN, KCMF1, KCTD12, KCTD3, KDM1A, KDM5A, KDM6A, KHDRBS1, KHDRBS3, KHSRP, KIAA1191, KIDINS220, KIF11, KIF1B, KIF22, KIF5B, KIFBP, KIN, KIRREL1, KLC1, KLC2, KLC4, KLHDC10, KLHL26, KNOP1, KPNA2, KPNA6, KPNB1, KRI1, KRR1, KRT1, KRT10, KRT14, KRT16, KRT18, KRT19, KRT2, KRT5, KRT6C, KRT8, KRT9, L2HGDH, LAMTOR2, LAMTOR5, LANCL1, LARP1, LARP4, LARP4B, LARP7, LAS1L, LASP1, LBR, LCN1, LDHA, LEMD3, LENG8, LEO1, LGALS3BP, LGMN, LIMA1, LIMCH1, LIMD1, LIMS1, LIN28B, LIN7C, LLGL1, LLPH, LMCD1, LMNA, LMNB1, LMNB2, LMO7, LOC102724594, LONP1, LPCAT1, LPGAT1, LPP, LRCH1, LRCH2, LRCH3, LRIG3, LRPPRC, LRRC1, LRRC40, LRRC41, LRRC47, LRRC59, LRRFIP1, LRSAM1, LRWD1, LSG1, LSM11, LSM12, LSM14A, LSM2, LSM3, LSM4, LSM6, LSM7, LSR, LTV1, LUC7L, LUC7L2, LUC7L3, LUZP1, LYAR, LYPLA2, LYPLAL1, MACF1, MAD2L1, MADD, MAGED2, MAGI1, MAGOH, MAIP1, MAP1B, MAP2K1, MAP2K2, MAP2K3, MAP2K4, MAP2K7, MAP3K7, MAP4, MAP4K4, MAP7D1, MAP7D3, MAPRE1, MAPRE2, MAPT, MARCKS, MARCKSL1, MARK2, MARK3, MARVELD2, MASTL, MAT2A, MAT2B, MATR3, MB21D2, MBD3, MBNL1, MCAM, MCCC1, MCCC2, MCM2, MCM3, MCM4, MCM5, MCM6, MCM7, MCRIP1, MCTS1, MCU, MDH2, MEAF6, MECP2, MEPCE, MET, MFAP1, MICAL3, MICALL1, MID1, MIF, MINK1, MKI67, MLF2, MMS19, MOB1A, MORF4L1, MORF4L2, MOV10, MPDZ, MPHOSPH6, MPZL1, MRE11, MRGBP, MRI1, MRPL11, MRPL14, MRPL16, MRPL17, MRPL18, MRPL2, MRPL20, MRPL21, MRPL22, MRPL23, MRPL24, MRPL27, MRPL28, MRPL40, MRPL41, MRPL43, MRPL44, MRPL47, MRPL52, MRPL53, MRPL55, MRPS10, MRPS11, MRPS12, MRPS14, MRPS15, MRPS18B, MRPS2, MRPS21, MRPS22, MRPS23, MRPS26, MRPS27, MRPS28, MRPS31, MRPS34, MRPS35, MRPS5, MRPS6, MRPS7, MRPS9, MRTO4, MS4A14, MSH2, MSH3, MSH6, MSI1, MSN, MSRB3, MTA1, MTA2, MTDH, MTF1, MTHFD1, MTHFD1L, MTHFD2, MTPAP, MTREX, MTSS2, MVB12A, MYBBP1A, MYH10, MYH9, MYL12A, MYL6, MYO1B, MYO1D, MYO1E, MYO6, MZT2B, NAA10, NACA, NAE1, NAMPT, NAP1L1, NARS1, NASP, NCAPD2, NCAPD3, NCAPG, NCAPH, NCBP1, NCBP2, NCBP2AS2, NCBP3, NCK1, NCK2, NCKAP1, NCLN, NCOA3, NCOA5, NDC1, NDEL1, NDUFA12, NDUFA13, NDUFA2, NDUFA7, NDUFA8, NDUFA9, NDUFAF2, NDUFB4, NDUFS1, NDUFS3, NDUFS4, NDUFS6, NDUFS7, NDUFS8, NDUFV1, NDUFV2, NDUFV3, NEBL, NECTIN2, NEDD1, NEDD4L, NEDD8, NEFL, NEK7, NEK9, NELFE, NEO1, NF2, NGDN, NGLY1, NHERF1, NHERF2, NHP2, NHSL1, NHSL3, NIBAN2, NIFK, NIP7, NIPBL, NIPSNAP2, NISCH, NKIRAS1, NKIRAS2, NKRF, NMD3, NME2, NOB1, NOC2L, NOC3L, NOL10, NOL12, NOL7, NOL9, NOLC1, NOM1, NONO, NOP10, NOP14, NOP16, NOP2, NOP53, NOP56, NOP58, NOSIP, NOTCH2, NPEPPS, NPM1, NRBP1, NSA2, NSF, NSRP1, NSUN2, NTPCR, NUB1, NUBP1, NUBP2, NUCKS1, NUCLEOLIN, NUDC, NUDCD2, NUDT12, NUDT21, NUDT5, NUFIP2, NUMA1, NUMB, NUP107, NUP133, NUP153, NUP155, NUP188, NUP205, NUP50, NUP88, NUP93, NUP98, NUSAP1, NXF1, OAT, OCLN, OCRL, OGA, OGFR, OLA1, ORC2, ORC3, ORC5, OSBPL8, OSBPL9, OSGEP, OTOGL, OTULIN, P2RX3, P4HB, PA2G4, PABPC1, PABPC4, PABPN1, PACS1, PACSIN2, PACSIN3, PAF1, PAICS, PAK2, PAK4, PALLD, PALM2AKAP2, PALS1, PAPSS2, PARD3, PARD3B, PARD6B, PARD6G, PARK7, PARP1, PARVA, PATL1, PAXBP1, PBRM1, PC, PCBP1, PCBP2, PCCA, PCCB, PCDH19, PCDH7, PCDH9, PCID2, PCK2, PCMT1, PCNA, PCNP, PDAP1, PDCD2L, PDCD5, PDCD6, PDCD6IP, PDCD7, PDHA1, PDHB, PDHX, PDIA3, PDIA4, PDIA6, PDK3, PDLIM1, PDLIM3, PDLIM5, PDLIM7, PDS5A, PDS5B, PDXDC1, PDXP, PDZD11, PEAK1, PEBP1, PEG10, PELO, PEPD, PES1, PFDN1, PFDN2, PFDN6, PFKL, PFKM, PFKP, PFN1, PGAM1, PGAM5, PGM3, PHACTR2, PHACTR4, PHAX, PHB1, PHB2, PHC2, PHF3, PHF5A, PHF6, PHF8, PHLDA3, PHLDB1, PHRF1, PI4KA, PIH1D1, PIK3C3, PIK3CA, PIK3R1, PIK3R2, PIK3R3, PIN4, PINX1, PIP4K2A, PKM, PKN1, PKN2, PKN3, PKP2, PKP4, PLAA, PLCH1, PLCL2, PLD3, PLEC, PLEKHA1, PLEKHA5, PLEKHA7, PLK1, PLRG1, PLXNA1, PLXNB2, PNISR, PNN, PNP, POLA1, POLA2, POLD1, POLD2, POLD3, POLDIP2, POLDIP3, POLR1G, POLR2A, POLR2B, POLR2C, POLR2E, POLR2G, POLR2I, POLR2L, POLR3A, POLR3C, POLR3D, PON2, POP7, PPA1, PPAN-P2RY11, PPAT, PPFIA1, PPFIBP1, PPHLN1, PPIA, PPIB, PPID, PPIE, PPIG, PPIH, PPIL2, PPIL3, PPIL4, PPM1F, PPME1, PPP1CA, PPP1CB, PPP1CC, PPP1R10, PPP1R12A, PPP1R2, PPP1R9A, PPP1R9B, PPP2R1A, PPP3CA, PPP6C, PQBP1, PRDX1, PRDX2, PRDX3, PRDX4, PRDX6, PRKAA1, PRKAB1, PRKAG1, PRKAR2A, PRKAR2B, PRKCI, PRKCSH, PRKDC, PRKG1, PRKRA, PRMT1, PRMT3, PRMT5, PRORP, PRP4K, PRPF19, PRPF3, PRPF31, PRPF38A, PRPF38B, PRPF4, PRPF40A, PRPF6, PRPF8, PRR3, PRRC2A, PRRC2B, PRRC2C, PRSS1, PRSS3, PSD3, PSIP1, PSMA2, PSMA4, PSMA7, PSMB2, PSMB5, PSMC1, PSMC2, PSMC3, PSMC4, PSMC5, PSMC6, PSMD10, PSMD11, PSMD14, PSMD2, PSMD3, PSMD4, PSMD6, PSMD9, PSME2, PSME3IP1, PSPC1, PTBP1, PTGES3, PTPN11, PTPN12, PTPN13, PTPN14, PTPN3, PUF60, PUM1, PUM3, PURA, PURB, PUS1, PWP1, PYCR2, PYCR3, PYGL, PYM1, RAB11A, RAB11FIP1, RAB11FIP2, RAB11FIP5, RAB1B, RAB21, RAB3GAP1, RAB6B, RAB8A, RABGGTB, RABL3, RABL6, RACK1, RAD21, RAD50, RAD51C, RAE1, RAF1, RAI14, RALBP1, RALGAPB, RALY, RAN, RANBP1, RANBP2, RANGAP1, RAPH1, RARS1, RASA3, RB1, RBBP4, RBBP6, RBBP7, RBFOX2, RBM10, RBM12B, RBM14, RBM15, RBM15B, RBM17, RBM22, RBM25, RBM26, RBM27, RBM28, RBM3, RBM34, RBM39, RBM42, RBM7, RBM8A, RBMX, RBMXL1, RCC1, RCC2, RCL1, RCN2, RCOR1, RCOR3, RDX, RELL1, REPIN1, REPS1, REXO4, RFC1, RFC2, RFC3, RFC4, RFTN1, RHEB, RHOT2, RIC8A, RICTOR, RIF1, RING1, RIOK1, RIOK2, RIOX1, RNASEH2C, RNF121, RNF149, RNF169, RNF2, RNF7, RNMT, RNPC3, RNPS1, RO60, ROBO1, ROBO2, ROR1, ROR2, RP2, RP9, RPA1, RPAP1, RPAP3, RPF2, RPL10, RPL10A, RPL11, RPL12, RPL13, RPL13A, RPL14, RPL15, RPL18, RPL18A, RPL19, RPL21, RPL22, RPL23, RPL23A, RPL24, RPL26, RPL26L1, RPL27, RPL27A, RPL28, RPL29, RPL3, RPL30, RPL31, RPL32, RPL34, RPL35, RPL35A, RPL36, RPL36A, RPL37A, RPL38, RPL39, RPL4, RPL5, RPL6, RPL7, RPL7A, RPL7L1, RPL8, RPLP0, RPLP1, RPLP2, RPN1, RPN2, RPP25L, RPP30, RPP38, RPRD1A, RPRD1B, RPRD2, RPS10, RPS11, RPS12, RPS13, RPS15, RPS15A, RPS16, RPS18, RPS19, RPS19BP1, RPS2, RPS20, RPS21, RPS23, RPS24, RPS25, RPS26, RPS27, RPS27A, RPS27L, RPS28, RPS29, RPS3, RPS3A, RPS4X, RPS5, RPS6, RPS6KA1, RPS6KA3, RPS7, RPS8, RPS9, RPSA, RPUSD3, RRM2, RRP1, RRP12, RRP15, RRP1B, RRP7A, RRS1, RSL1D1, RSRC1, RSRC2, RSU1, RTCB, RTF2, RTN4, RUVBL1, RUVBL2, S100A7, S100A8, S100A9, SACK1B, SAE1, SAFB, SAFB2, SAP18, SAP30, SAP30BP, SARM1, SART1, SART3, SASS6, SAV1, SBDS, SBF1, SBNO1, SBSN, SCAF11, SCAF4, SCAMP3, SCARB1, SCFD1, SCML1, SCML2, SCO2, SCOC, SDCBP, SDF2, SDF2L1, SEC13, SEC16A, SEC22B, SEC23A, SEC23IP, SEC24A, SEC24B, SEC31A, SEC61A1, SEC63, SEH1L, SEMA6A, SEMA6D, SENP3, SERBP1, SERPINH1, SETD1A, SF1, SF3A1, SF3A2, SF3A3, SF3B1, SF3B2, SF3B3, SF3B4, SF3B5, SF3B6, SFPQ, SFSWAP, SFXN1, SFXN2, SGF29, SH3BP4, SH3GL1, SH3KBP1, SH3PXD2A, SHB, SHC1, SHKBP1, SHMT2, SHTN1, SIPA1L1, SIRT5, SKA1, SKA3, SKIC2, SKIC3, SKIC8, SKP1, SLC12A2, SLC12A6, SLC16A1, SLC1A5, SLC25A1, SLC25A11, SLC25A12, SLC25A13, SLC25A15, SLC25A17, SLC25A19, SLC25A22, SLC25A3, SLC25A4, SLC25A5, SLC25A6, SLC29A1, SLC30A1, SLC35E1, SLC38A1, SLC38A2, SLC39A10, SLC39A14, SLC39A6, SLC3A2, SLC4A2, SLC4A7, SLC7A5, SLFN11, SLIRP, SLK, SLTM, SLU7, SLX9, SMAD2, SMAD4, SMAP2, SMARCA5, SMARCC1, SMARCC2, SMARCD1, SMARCD2, SMARCE1, SMC1A, SMC2, SMC3, SMC4, SMCHD1, SMG9, SMN2, SMNDC1, SMU1, SNAP23, SNAP25, SNAP29, SNAP47, SNAPIN, SNCA, SND1, SNIP1, SNRNP200, SNRNP27, SNRNP40, SNRNP48, SNRNP70, SNRPA, SNRPA1, SNRPB2, SNRPC, SNRPD1, SNRPD2, SNRPD3, SNRPE, SNRPF, SNRPG, SNRPN, SNTB1, SNTB2, SNU13, SNW1, SNX1, SNX2, SNX3, SNX4, SNX5, SNX9, SON, SORBS1, SPAG9, SPART, SPATA2, SPNS1, SPOUT1, SPTAN1, SPTBN1, SPTBN2, SQSTM1, SREK1, SREK1IP1, SRGAP2, SRP14, SRP19, SRP68, SRP72, SRP9, SRPK1, SRPRA, SRPRB, SRRM1, SRRM2, SRRT, SRSF1, SRSF10, SRSF11, SRSF2, SRSF3, SRSF4, SRSF5, SRSF7, SRSF8, SRSF9, SS18, SSB, SSBP1, SSR3, SSR4, SSRP1, ST13, STAG2, STAT3, STAU1, STEAP3, STIM1, STIM2, STIP1, STK10, STK24, STK26, STK3, STK39, STK4, STMN1, STOM, STOML2, STRAP, STRBP, STT3A, STUB1, STX2, STX5, STX6, STX7, STXBP1, STXBP2, STXBP3, STXBP6, SUB1, SUCLG1, SUGP1, SUGP2, SULT1A1, SUMO2, SUPT16H, SUPT3H, SUPT5H, SURF4, SURF6, SUZ12, SVIL, SYAP1, SYMPK, SYNCRIP, SYNE2, SYNJ2, SYTL4, TAB1, TAB2, TAB3, TAF10, TAF15, TAF4, TAF7, TAF9, TAGLN2, TANC1, TARDBP, TARS1, TBC1D10A, TBC1D10B, TBC1D15, TBC1D23, TBC1D24, TBC1D5, TC2N, TCAF1, TCEA1, TCERG1, TCF12, TCOF1, TCP1, TDRD3, TDRP, TECR, TENM3, TES, TEX10, TFAM, TFB1M, TFB2M, TFG, TFIP11, TFRC, THAP11, THEM6, THOC2, THOC3, THRAP3, THUMPD3, TICRR, TIMM13, TIMM29, TIMM44, TIMM50, TIPRL, TJAP1, TJP1, TJP2, TKT, TLE3, TLN1, TM9SF3, TMA16, TMA7, TMEM165, TMEM209, TMEM263, TMEM33, TMEM51, TMOD3, TMPO, TMTC3, TNIK, TNPO1, TNPO3, TNRC6A, TOE1, TOLLIP, TOMM22, TOMM34, TOP1, TOP3B, TOR1AIP1, TOR1AIP2, TOX4, TP53, TP53BP2, TPD52, TPD52L1, TPD52L2, TPI1, TPR, TPX2, TRA2A, TRA2B, TRAF3, TRAF4, TRAM1, TRAP1, TRAPPC5, TRIM16, TRIM25, TRIM26, TRIM28, TRIM9, TRIO, TRIOBP, TRIP12, TRIP13, TRIP6, TRMT10C, TRMT112, TRMT2A, TSEN34, TSFM, TSG101, TSLIG3A, TSLIG3B, TSR1, TSSC4, TSTD2, TTC27, TTC28, TTC7B, TTC9C, TTF2, TTK, TTN, TUBA1A, TUBA1B, TUBA1C, TUBB, TUBB2A, TUBB2B, TUBB3, TUBB4A, TUBB4B, TUBB6, TUBG1, TUBGCP2, TUBGCP3, TUFM, TWF2, TXLNA, TXLNG, TXN, TXNDC9, TXNL4A, U2AF2, U2SURP, UACA, UBA1, UBA2, UBAP1, UBAP2, UBAP2L, UBE2M, UBE2S, UBL5, UBR4, UBTF, UBXN1, UCK2, UFD1, UFL1, UGGT1, UNC45A, UPF1, UPF3B, UQCRC2, UQCRFS1, UQCRH, URI1, USP10, USP11, USP31, USP39, USP46, USP6NL, USP7, USP9X, UTP14A, UTP18, UTP20, VAMP3, VANGL1, VAT1, VBP1, VCP, VDAC1, VDAC2, VDAC3, VIM, VIRMA, VPS13D, VPS16, VPS26C, VPS28, VPS37B, VPS45, VPS4B, VPS51, VPS53, VRK1, VWDE, WAPL, WASF1, WASF2, WASHC2A, WASHC4, WASHC5, WASL, WBP11, WDR18, WDR20, WDR3, WDR33, WDR48, WDR5, WDR6, WDR77, WDR82, WDR83, WIPF1, WIPF2, WIPF3, WRAP53, WRNIP1, WTAP, XPO1, XPO5, XPO7, XPOT, XRCC3, XRCC5, XRCC6, XRN2, YAF2, YARS1, YBX1, YBX3, YEATS4, YES1, YKT6, YLPM1, YME1L1, YTHDC1, YTHDC2, YTHDF2, YWHAB, YWHAE, YWHAG, YWHAH, YWHAQ, YWHAZ, YY1, ZC3H13, ZC3H14, ZC3H15, ZC3H18, ZC3H4, ZC3HAV1, ZC3HC1, ZCCHC17, ZCCHC3, ZCCHC8, ZCRB1, ZDHHC5, ZDHHC8, ZFR, ZFYVE16, ZMAT2, ZMAT5, ZNF207, ZNF318, ZNF326, ZNF512, ZNF598, ZNF622, ZNF638, ZNF655, ZNF687, ZNG1A, ZRANB2, ZRSR2, ZWILCH, ZYX
